Paper: PMC3563875
Source: Rummagene, which extracts columns of genes from supplementary tables. Genes are given as human symbols even where the study used another organism, and not in the table's order.

Column: v1.xml-Table_1-Gene
Genes (12): CCL7, CCL8, CCR1, CCR2, CCR3, CCR5, CCR9, CD68, CXCL10, FCGR3B, MRC1, PF4
